Paper: PMC9404563
Source: Rummagene, which extracts columns of genes from supplementary tables. Genes are given as human symbols even where the study used another organism, and not in the table's order.

Column: 12964_2022_873_MOESM4_ESM.txt--id
Caption: total of 42 prognostic genes with a P-value < 0.05 (Fig. 1a, Additional file **3**)  Additional file 3. The DFS-prognostic genes screened by Cox analysis in TCGA-RPLS
Genes (42): SEC23A PPP1R12A NUPR1 ZNF644 ERBIN PDE8B SNCG FIS1 MAPKAPK3 CLIC4 FAM50A CDH2 TADA1 ADGRL2 AURKAIP1 ELOVL6 G6PD TRPM2 AVPI1 TRADD LAGE3 BACH2 IDH3G CIB1 SEPTIN11 MRPL54 WWC2 MCRIP2 LDLRAD3 PXDN LGALS3 PHLDA1 KLF7 ZNF217 MAP2 MEX3C RNF130 ELOVL2 BCAP31 NCKAP5 DHRS4L2 LYSMD3

Column: 12964_2022_873_MOESM5_ESM.txt--coLOUT
Caption: survival of RPLS patients is the postoperative recurrence rate. We revealed a total of **4**  Additional file 4. The differential genes between the radiotherapy remission group and non-remission group inTCGA-SARC
Genes (797): IRF7 FCGBP FLVCR2 PTAFR RPS6KA1 CORO1A RERE ARPC1B MPP2 LAIR1 CNDP2 MRPL41 ZNF467 GPR132 EFHD2 CYB561 ALDH16A1 SOWAHD NR1H3 APBB1IP IL15RA GALNT16 UNC5C IRX5 SASH3 BTBD3 LILRB4 ISOC2 H4C9 APRT TNFSF12 ARPC3 SLC67A1 TMEM150B GPC2 PLTP STEAP4 TRADD PCDH7 APOL1 PGM1 GIMAP7 PI4K2A SERPINB1 IFI35 GRN RHOG TIPE2 C1QL4 DOK3 SSR4 OXCT1 SIGIRR MYH10 EDEM2 LRRC1 SACS H2AC6 DACT3 NPL AMDHD2 FPR1 ZNF385A FAT3 MMP16 TNFRSF1B FBXO6 SLC9D1 KCNQ1 TMEM25 PSMB10 TBXAS1 ARHGAP4 DNAJC22 LRATD1 CDC42EP5 BATF2 SOD2 TLR8 LY86 ANTKMT LGALS3BP TTLL7 CSF2RA FCGR1A SSPN LAMTOR4 IPO9 GSTK1 PRSS36 PPFIA4 ADGRE1 GPX1 MAN2B1 TCIRG1 GIMAP6 OLFML1 GHDC SLC61A1 NXN FES UBE2L6 JRK HEXD IL1R2 TOM1L2 PLCB2 STAT6 SAT1 C14orf132 RBM24 HLA-E CCR1 HCK SPNS2 MPDZ GCA CACNA1C PELI2 RPL22L1 SGIP1 HLA-DMA TYROBP MGAT4A SCAMP2 ABCA6 SPI1 GAREM2 S100A8 MARCHF1 SIRPB2 CSRP2 NAGLU CNN1 IL20RB S100A11 IL18 KLHL4 CDA AGPAT2 PPP1R3C CASTOR2 RB1 HSPB7 SHOX2 DENND1C P2RY13 TLR7 PREB PABPC4L CCL28 MS4A6A ACE ZNF354C LRRN1 GIMAP8 PREX1 TNIK TSPAN2 SLC25A20 TST DOK1 NFKB2 EYA4 FKBP2 EPN2 ROR1 SFT2D1 ARHGAP25 RHBDF2 MYO1F CD33 PLEKHA5 TCN2 MAN1C1 CNFN SLC66A3 NCF4 LMAN2 CCN2 RGS10 SUGCT STXBP2 SIGLEC9 LYL1 ZNF532 PYM1 SLC39A11 SH3BGRL3 CYBA MRPL23 ALDH1B1 ADAP1 USP1 MS4A4A HLA-DMB ITGA8 GPBAR1 PPFIA2 PIK3R6 RPL36AL ST6GAL2 HLTF CD53 S100A16 LAP3 CBR1 ACAN DDAH1 CORO7 RNF217 DHX58 MGST1 FNBP1L SYK EXOSC1 CHML TTC7A GMFG ZNF827 PILRA LPAR5 EMB GGTA1 HCST CPM ATP9A JAML NFAM1 BUD31 LAMTOR2 GNGT2 LSM11 CD40 TOR4A ZNF704 KCTD15 GYG2 SLC15A3 TANC1 IGFLR1 NECTIN3 SLC38A10 GBGT1 CASP1 MIF4GD TNFAIP2 TMEM9B KYNU BLVRB FCER1G SCMH1 MPP1 ST14 TMT1B PRKAB2 RNASE6 FYB1 APOBEC3G SQOR SDF2L1 HFE GLRX PAWR POPDC1 ARHGDIB CCDC88B PSMD13 CNN3 APOE NHERF1 PIK3R5 AKR1C1 CHMP2A ADA CXCL16 VLDLR TMEM273 PGM2L1 SELPLG SCARA5 ADGRE5 ATF5 AGO2 PROCR ACP2 YIPF1 DIPK2A LIPC AMPH CYBC1 MILR1 UBE2F STAT5A H2BC12 ARRB2 NREP PARD6G DPP7 SERPING1 RHBDD2 SCML2 TMSB15A TCEAL2 WDR6 FBP1 MAST2 TIMP1 RASSF4 IFT81 SSX2IP GPSM3 POR VSIG4 ADGRA3 SLC49A3 ZCCHC14 ALDH1A3 FMNL1 HEXB FCGRT FHL1 SNAP25 SDSL BLOC1S2 PGBD1 TLR2 NHSL2 CSF3R RNF135 PALLD GCH1 ZC2HC1A SEC23A TMEM60 PEX11G PIK3AP1 FAM171A2 RILP IFNGR2 SULT1A1 NUDT18 TXN2 PSME1 PNPLA2 ENAH ABI3 OXLD1 LMO2 CEACAM21 AVPI1 IRF5 FGFR2 CREG1 CRY1 SEMA6C LILRB2 RPLP2 SFR1 TSPAN33 TAPBP MEX3B GIMAP2 C1QL1 EFEMP1 FGD2 GRIA3 LRRC25 PACSIN3 ARL9 CARD16 GNA15 IDH1 SGCB GNG4 POMP C1QC OSTF1 CLTB HSD11B1 RPL28 NPC2 DTX2 ZIC1 TESC TRPM2 OAF EBI3 ARHGAP30 GPR34 RAB4B RGS19 IKBKE TAF10 CST3 IL12RB1 TMEM229B TRIM47 TWIST2 ATP2A2 STAB1 GAA IGFBPL1 RNASE2 CTSS MLLT11 KLF6 NRROS VAMP5 FAT4 CCND1 ETHE1 HSCB ZNF469 C8orf88 SMARCC1 JUN RTP4 GIMAP1 ARSJ NSD2 FAM20A SLC29A3 EEIG1 ACVRL1 MPDU1 PLEKHG4 SURF1 ADAP2 FAM78A AFAP1 CTSL VGLL4 NLRC4 CA9 APOBEC3D ZNHIT1 IGFBP6 DTNA AP1B1 UBXN11 CIB1 PTGS1 MFSD2A APOL2 ARMH4 SYNGR2 ORAI3 DPEP2 RNF113A GPR161 INPP5D ARHGAP9 SMARCD2 SELENOS PSMB9 CDKN2C LYN TMEM176A FADS3 GABRA3 RARG DHRS3 FAT1 C3 MVP CILK1 MAP3K11 ELANE TYMP VCL RNF149 BIN2 ICA1 MTCL1 ULK2 LIPA CMTM7 ATP6V0E1 CDH24 BRI3 HSD3B7 MGARP PSTPIP1 HPS1 TRIM45 CYTH4 CMKLR1 PNKD RASGRP4 ABCA7 CXCL1 SLC46A3 SIGLEC7 EHD4 PARD3 KCNK6 CD300C MAX SH3TC1 CPEB2 MEIS2 PPA1 ASCL2 CDC42EP2 SCAMP5 LHPP ZNF281 RELB CHSY3 TMEM86A CD68 SCIMP CFD CEBPA LPAR6 PRR13 GPR84 RIPK3 IL10RA APOBEC3C TASL MFNG TRPV4 SECTM1 FZD6 FDXR STAT2 ASAH1 TMEM205 TEAD3 CD4 NCKAP1L BID DES ARHGAP27 TPD52L1 PDLIM5 PPP1R3B S100A9 GLA PRKAA2 TALDO1 WBP1L MAPK7 TMC8 ARSA SETMAR SAMHD1 ZNF711 COL24A1 CAND2 RNASET2 PLAAT4 COX4I2 C1QA TSKS LAPTM5 DNASE2 PTPN6 CD81 POLR2L FHOD3 CLEC4A DST APOBEC3F CD200R1 SLC50A1 ZDHHC12 CALD1 TMEM176B SIL1 ANKRD50 PGLS CD14 MARCHF2 TPM1 SNX10 ALDH3B1 CPVL ICAM2 ST3GAL5 BTK SIGLEC11 CD180 RBM47 KCNJ5 TRO STON1 CSF1R CLEC4E MDGA1 CD300A RAC2 SLA GPR162 PKD2 ZYG11B MTSS2 GUSB CD1D RPS19BP1 PTK7 CTSD TPP1 CIMAP1B NINJ1 CLEC12A CD59 BATF PFN2 AOAH ITGB1 REX1BD TLE4 FERMT3 IGSF6 GMIP NCF1 THEMIS2 ZNF618 METTL27 MS4A7 ATOX1 ARRDC4 C1orf54 EDIL3 SERPINA1 HIGD2A PRF1 APOL3 TRAPPC6A SLC7A7 FOXN3 SLC2A6 PHF11 CASP4 BNC2 RAB15 SOX4 AHR WAS PLOD2 PSMB8 SRF TRIM8 LST1 CTSC IFITM3 NECAB1 LY6E SNX20 TBL1X RCAN2 ADGRL2 CD86 ITGB2 H2AC25 PLCG1 TSPYL4 BEND5 SPR DCHS1 CYB561D2 ARRB1 LGALS9 PTPRJ AGTRAP SLC25A22 GSTO1 SACK1H TUT4 AIF1 PLEKHO2 RNF150 B3GALT4 UNC93B1 FOLR2 CYBB GM2A CD63 COMMD1 POLD4 TRIM21 GIMAP4 SIGLEC1 ACTG2 ZDHHC24 SIRT7 SLCO2B1 TGFB2 LILRB1 PSMB3 TMEM37 NPDC1 CRYL1 PYCARD ABHD14B HK3 RAB20 F11R AGBL5 FRMD7 NANS RNH1 C1orf162 NAGPA PPP2R3A RAI1 P2RX4 GPR65 FBXL15 TMEM200A PPFIBP2 E2F7 MT1F FUCA1 IL10RB SPEG RILPL2 HACD1 PPP1R12A C1GALT1C1 ADD3 AMOTL1 TAP2 CSF1 SIPA1 SETD5 TLR5 CARD9 PTPRD WARS1 JOSD2 CSTA MKX EAF2 NEXN SLMAP TNFSF13 FGD3 SLC43A2 GZMA IRS1 C1QB PLXNB1 MRPL17 IFITM2 PSMG3 ABCG1 COL8A2 COL7A1 CETP NINL CTPS1 ARHGAP28 AK4 RAB8B ETFB DRAM1 TMEM106A HCLS1 TSPAN4 DEF6 DLG5 RNF181 C1R ZNF518B ARL11 ARHGAP45 VAV1 NR2C2 PKD1 UCP2 ARRDC1 ITGAM COL27A1 NUDT1 ZNF521 VMO1 AJUBA ASPM ITM2B SLC2A12 RNPEPL1 LAT2 LCP2 CASP10 ABCA1 PLCB4 ENG GJC1 VSIR SAMSN1 VAMP8 DBP IL2RA
